Gene lists read by software from the paper's tables and supplementary files (Rummagene). Names were converted to human gene symbols, whatever the organism studied; row order is not kept.

Genes (93): TAF7 SLC38A2 BICDL2 MSL3 DNMT3B RNF181 LRPPRC NFIX NLRX1 ZNF778 CDK17 AAAS PSMA1 NDC1 RPH3A ARHGEF40 VWA1 MLF1 TMEM138 SEH1L FAM53C ARPC4 ACOT13 GMIP HOXC6 ARHGEF10 EIF2B2 NEUROD2 TRPC3 A4GALT PRNP KCNK18 TCF7L2 KDM7A CIB2 MOCS1 PRODH PRPF31 CFAP126 ADCYAP1 VSX1 CIPC LMNTD2 ITPRID2 GPR3 EN2 RCC1L RFESD ANO7 LSM14B KCTD17 NKX2-1 MTCH2 DHTKD1 UPK3A TBX5 SYT6 COPS3 SLC6A3 SPRED2 ATN1 CHST7 NR2F6 CDC20B C17orf75 CDC42BPA RBPMS2 EID1 AGA MMS19 MAP3K9 CDKN1C TMEM132C SPAG17 AZI2 IRF4 FBXL15 EIF4A2 CHD9 MYO15B INTS10 ALYREF POLR2C EFCAB5 EFNA2 LPCAT4 ZNF707 IKZF2 PEX11A CTNNBIP1 BEGAIN BICDL1 ZNF99
Column: oncotarget-11-4082-s002.xlsx-Sheet1-Unnamed_15

Paper: PMC7665232
